Paper: PMC13677354
Source: Rummagene, which extracts columns of genes from supplementary tables. Genes are given as human symbols even where the study used another organism, and not in the table's order.

Column: Data_Sheet_3.DOCX-1-Ferr-DEGs
Genes (35): MAP3K5 TXNRD1 FTH1 DUSP1 G6PD GOT1 NCF2 AKR1C3 LAMP2 SRXN1 XBP1 LONP1 NFE2L2 ZFP36 CBS DNAJB6 PEBP1 JDP2 CAPG SAT1 SLC2A3 CHMP5 STAT3 ATG7 ACSL4 CS SLC2A6 RPL8 SLC40A1 SLC2A14 LPCAT3 HSD17B11 PGD MAPK3 ASNS

Column: Data_Sheet_3.DOCX-2-Primer_Name
Genes (5): MAPK3 G6PD GAPDH PGD STAT3
